Gene lists read by software from the paper's tables and supplementary files (Rummagene). Names were converted to human gene symbols, whatever the organism studied; row order is not kept.

Genes (7): CCL2 CRP IL10 IL1B IL4 IL6 MMP9
Column: JOBE2016-6860240.nxml--Correlation_coefficient_1
Caption: 20 biomarkers measured, only insulin, VEGF, and IL-12p70 were significantly associated with each other (**Table 2**)  Correlation coefficients (r) with p values between salivary glucose and salivary biomarkers sorted by ascending order of ppIL-10IL-8MCP-1IL-4LeptinIL-1βAdiponectinIL-6CRPMMP-9

Paper: PMC4812454
